Paper: PMC8352718
Source: Rummagene, which extracts columns of genes from supplementary tables. Genes are given as human symbols even where the study used another organism, and not in the table's order.

Column: JEM_20211211_TableS2.xlsx-DE_0_05-Symbol
Caption: of the study (V1–V4) and HCs in order to identify differentially expressed genes (DEGs; **Table S2**)  lists genes differentially expressed between blood cells in mild COVID-19 patients at diagnosis and blood cells from HCs  Click here for additional data file
Genes (434): IL1B, BNIP3, SP100, LILRA6, PIK3R3, DDIT3, PRCP, ATF6, CCR5, IL18, CD38, CCR4, MS4A1, IFITM1, GSTM4, IL7, NFATC3, VRK3, IL1RAP, STT3B, MEFV, PRKCQ, CD44, FOXO1, LAG3, NT5E, SERPINA1, CXCL10, CSF1, ANPEP, BLK, NCR1, GSK3B, NLRC5, MS4A7, OSM, APEX1, PIK3R4, ALPL, HSP90B1, PIK3C3, CD14, CSF2RA, PNOC, RNASEL, MT2A, GPX7, CX3CR1, IRF1, MYD88, NDUFS8, CD3E, CD86, RIPK3, PSMB10, HLA-A, PECAM1, CARD16, TNFRSF9, IL15, LILRB2, HPGD, CXCL3, CTSA, ULK2, IFIT2, MLKL, LGALS3, CXCR6, PLIN4, RBPJ, CCL17, CASP5, CCR2, MX1, HMGB1, AKT1, IL12RB1, CD79A, IL18RAP, HLA-DPA1, PSAP, FGR, XBP1, GLB1, HLA-C, RIPK1, OAS1, PSMB8, RELA, TPP1, OASL, CXCR3, ADORA2A, GAB2, CD247, CD28, MAPK9, IKBKB, TLR6, LYN, PIK3CB, IL33R, IL5RA, PIK3R5, NAE1, DHX58, DIABLO, NEO1, JUN, GZMA, TLR4, IFI27, IL1R1, LILRA3, RSAD2, APOL6, MAP2K2, DDAH2, CCR6, IRF7, CD8A, SIGIRR, TNFSF4, LAT, ERN1, BECN1, RPS6KA3, TCN2, CD40, PRKCSH, IRF4, CARD11, ZBP1, STING1, SYK, TYROBP, SMAD5, DYSF, HERC5, CASP8, CTSW, PRKCD, STAT3, PLEKHA1, ICAM3, PTPN4, TIGIT, FAS, RNF135, GBA1, TLR7, CXCR5, UBE2L6, LCP2, ETS1, ZAP70, IFI16, PTK2B, ACKR3, NFATC2, LTA4H, CD59, STAT2, CUL1, NPC2, AP1S2, ACOX1, KRAS, NLRP1, AKT3, EGLN1, TNF, MYC, STAT5B, SIGLEC5, HAVCR2, TNFRSF17, LTB, CD79B, NEU1, TRIM22, EIF2AK3, PTGER4, TIFA, CD3G, EPHX2, KPNB1, GBP1, ACSL3, JAML, HLA-DMA, PTPN6, PLCG1, TANK, PLCG2, ATM, MARCKS, IFITM2, MAP2K4, TNFSF10, TRIM21, IFITM3, STAT6, TLR9, GLA, PIK3CD, FBXO6, NLRC4, OAS3, TCL1A, HLA-E, IFNG, STRAP, NLRP3, SP1, MS4A4A, CTSZ, APOBEC3G, IFI35, CD36, CRK, THOP1, FCAR, MIF, IL1RN, SPIB, LCK, CD40LG, FCRL2, MARCO, HLA-B, RBCK1, RASGRP1, PLEK, FCGRT, MME, ATG3, SLC2A3, ENTPD1, SOD1, IL11RA, IFNAR2, NGLY1, ITPR3, TGFB3, RB1CC1, CCR1, NFAT5, PRKCA, REL, SOCS3, RIGI, LAMP3, TMEM140, GBP2, IFIH1, TRIM25, IFI44, GATA3, DDX5, MAP2K7, LILRA5, IL10RA, NCF1, CCR7, SMAD4, LRRK2, LDHB, IFNAR1, ISG15, PARP9, CXCL8, STAT5A, CD80, HMOX1, SAMHD1, TXNIP, C5, TNFRSF25, SELL, IRF9, DNAJC10, ALOX15, KLRB1, MAVS, IL3RA, CD68, MAPKAPK2, TNFSF13B, GBP4, PTPRC, JAK1, IL4R, CD274, RAF1, CASP1, RNF31, SPI1, CTSS, IFIT1, EIF2AK2, GADD45B, MTOR, PLAUR, PPIA, GK, DTX3L, CCRL2, TXK, MAP3K7, ADAR, CASP4, SOD2, BST2, PIK3R6, MAPK1, MSRA, SORT1, CCR3, IL16, NOD2, RNF114, SOCS1, IL23A, RIPK2, ACSL4, CD22, HK3, NTNG2, CD27, LANCL1, IL1R2, PDHB, P2RX7, PSMB9, SIRPA, GBP5, STAT4, CXCL5, TRIM56, MAP3K1, MAPK13, CCNC, IL13RA1, TAB1, DNAJA2, C3AR1, MAP1LC3A, TRIM6, KLRD1, KLRC1, FPR2, CASP10, RELB, CCL28, MAPK8, EIF3F, TBK1, KLRK1, SLC11A1, IDO1, CD244, PTGS2, IL32, CD8B, SMAD3, CD3D, IKBKG, AIF1, IL7R, TAP1, PAK1, TGFB1, CD4, MAP3K3, RPS6KA1, TBXAS1, FYN, ATG7, CBLB, FOXP3, ULK1, MVP, TYK2, CCL5, CGAS, IFI6, AIM2, SH2D1A, CD84, C1QBP, STAT1, MAFB, IL2RA, NCR3, TRIM33, HSP90AA1, MGAM, TRIM5, OAS2, PSEN1, BCR, EOMES, PSTPIP1, IL2RG, JAK2, LTBR, AKT2, CTLA4, TAP2, PIK3CA, HLA-DRA, NRAS, ITGAX, LEF1, IFIT3, CTSL, TIMP2, TLR5, TGFBR2, RACK1, IRF3, TCF7, SCARB2, HSP90AB1, CSF1R, CD2, CD19, GNS, CALM1, MCL1, XAF1, ICOS

Column: JEM_20211211_TableS1.xlsx-Gene_and_Probe_Details-nCounter_Host_Response_Panel_-_Gene_and_Probe_Details; JEM_20211211_TableS1.xlsx-Annotations-nCounter_Host_Response_Panel_-_Annotations; JEM_20211211_TableS1.xlsx-Functional_Themes-nCounter_Host_Response_Panel_-_Functional_Themes
Caption: (#LBL-10805-01; NanoString) and counted on an nCounter FLEX platform according to the manufacturer's guidelines. **Table S1**  lists all genes whose expression is measured in the host response NanoString panel and functional annotation of these genes  Click here for additional data file
Genes (767): CD209, ADGRG3, PLEKHA1, PARP9, ITLN1, PFKFB3, CXCL5, IL22RA2, PRF1, IL33R, CD79B, TRAT1, ULK1, CR1, TNFRSF18, CHUK, LRG1, IL36G, UBA52, MS4A4A, OASL, AKT2, CXCL8, APEX1, CD36, CCL1, IFI16, IL13RA1, PTGS2, IL17RD, STK11IP, LAT, NCF1, CCL16, SPI1, OAS2, SMAD3, ICOSLG, TXNIP, IL33, IFIT1, GUCY1B1, SH2D1A, CD14, ATM, NFATC2, CD44, PLAUR, IL18RAP, CCL15, LIMK2, CSF2RB, IL27, LCN2, IFNA8, DERL1, FCRL2, PELI1, FOS, MCL1, SELL, LEF1, ATG12, NPC2, NMT1, CCR3, IL12RB1, IGFBP7, ATF4, TMPRSS2, CASP8, WAS, CASP5, EIF3F, IL20RA, PDCD1LG2, HLA-B, IL1RAPL1, RIGI, IL3, GAB2, PTPN4, IRF1, ACOX1, ATG10, GZMB, CXCL6, SCARB2, ITGAM, IFNL1, SUGT1, CREBBP, NCR1, CYSTM1, TLN1, BCL2L1, CTSL, LRRK2, RAB7A, MAP3K3, TYROBP, CTSS, HDC, VCAM1, ALAS1, CASP4, RBPJ, MRPS7, DTX3L, NKG7, ACSL4, CXCL1, CCR6, IL10, PYCARD, MARCKS, CD4, ATF2, CD276, GBP4, NLRC5, TNF, CCL5, CEBPB, IFNAR2, CD59, NGLY1, IFNA6, TNFSF13B, IL27RA, ATG7, CCR5, ZBP1, CD244, LTC4S, IFI44, CYP2E1, NOTCH1, LIF, PLG, TBXAS1, SORT1, GLA, IDO1, ALPL, IL9, CD1E, FGR, IL21R, JAK2, CDH1, LTA4H, MS4A7, NFATC3, CAP1, IL37, CXCL16, AHR, ALPK1, IFIH1, SYK, SIRPA, PGK1, JUN, WIPI1, S100A12, SELE, SAMHD1, CCL7, RNASEL, DDOST, LCK, TNFSF4, CPA3, PXN, PECAM1, ERN1, IL20, CTLA4, CCR10, TCN2, PIK3C3, HMGB1, CXCL9, TCL1A, IL17B, IL7R, TLR4, STAT3, STAT5A, CASP1, PRKCD, TNFRSF25, AGT, IL21, IL17RB, ENTPD1, TRIM22, IL12A, CD84, IL12RB2, CRK, CCR2, NFKB1, CD3E, KLRD1, RSAD2, TRAM1, DDX5, SP1, LAMP1, FURIN, DYSF, STAT1, CD6, IL13, EPHX2, RASGRP1, CCR8, NRAS, RPS6KA1, HLA-DQA1, CEACAM3, IL23R, MAP2K4, ACVR1, TGFBR2, TGFB1, DNAJC10, CXCR2, JAK1, KIR2DL3, ADGRE5, CD86, CXCR4, PDCD1, CCL20, ITGB2, IL36RN, CSF3, IL1B, GUSB, IL1RAPL2, STAT5B, TLR8, NFE2L2, CD3G, MAPK1, RAF1, UBE2N, IL22RA1, RHOG, CCL27, IFITM1, P2RX7, ACKR4, ITGAL, ATG4A, MAF, LYN, THOP1, IL10RB, CASP3, RIPK2, TGFB3, TIMP2, TLR7, IRF4, TLR2, PIK3CG, AP1M1, IFI35, CCR9, RASGRP4, STAT4, ICOS, CD69, HLA-E, MDFIC, IRAK3, ATF6, ETS1, CD81, IL12B, IL26, CCL14, TRIM5, EVL, TIFA, MSRA, CCL19, CSF1, CCL23, IFIT3, CCNC, IL23A, IL36B, HLA-DPA1, AIM2, MAP2K3, BST2, CXCL12, IL17C, CD19, FCAR, TYK2, MAPK9, MAPK14, RPS6KB1, PSTPIP1, HSP90B1, CXCR1, HSD11B1, IL19, VSIR, TLR5, IL38, SERPINA1, IL5RA, IL15RA, GNLY, TRIM33, PTGER2, TXK, ATG13, IL22, GBP2, GSTM4, NFATC4, CD79A, PLIN4, RNF135, SIGLEC5, IRAK1, PNOC, CCL25, CD38, GBA1, CD70, VRK3, CCL2, IL18BP, VWF, ITGAE, CRP, C3AR1, NTNG2, C2, TLR6, PRKCA, IL1R1, PPIA, LTF, TMEM140, ATG3, CXCL2, MAPK8, APOBEC3G, EIF2AK3, TAP1, CD40, CXCL13, TOLLIP, IL17D, ITGAX, RBCK1, LDHB, ITPR3, PLCG1, PELI2, CCL18, MRC1, RNF31, GUCY1A1, STAT6, BCR, PRKCSH, RPS6KA3, TBK1, JUNB, FPR2, SOCS3, UBE2L6, FAS, MAPKAPK2, IFI27, PIK3CB, PTGER4, IFNW1, IFNA5, ADORA2A, CCR1, CD8B, ACKR2, KDM6B, NAE1, CTSW, IL16, NOD2, HPRT1, CD163, VEGFA, NLRP3, CD27, IL31, IFITM2, NFAT5, CXCL14, SP100, CXCL17, ALOX5, GBP5, AIF1, CCL8, DDIT3, IFIT2, GZMH, CD68, MEFV, IRF9, TNFRSF10B, TRIM6, IFNGR2, ELANE, IKBKE, LILRA5, IL2RB, PTPRC, PANX1, CARD11, TLR3, GSK3B, NCF2, NEU1, TAP2, C5AR1, ARRB2, IFNK, CD247, IL1R2, PIK3CD, NEO1, IL34, NFATC1, KLRC1, STRAP, IL11RA, RIPK1, NDUFS8, TAB1, ACKR3, MGAM, CALM1, APOL6, SIGIRR, TPP1, SPIB, IFNB1, TNFRSF4, BDKRB1, OAS3, TNFSF18, CD80, PSEN1, TBP, CTSA, CFLAR, BCL2, RUNX3, CD274, IL32, RIPK3, LILRB2, AP1G1, CSF1R, TCIRG1, NRDE2, MLKL, XBP1, CTSG, CCL21, HLA-C, CD2, STT3B, CD40LG, IL20RB, IL15, RAB31, NOS2, TXN, DEFA4, FASLG, NFKB2, CX3CL1, KRAS, HLA-DMB, GZMA, BECN1, TNFRSF9, CXCR3, RAB5C, PIK3R5, CD22, YWHAQ, RNF114, MIF, FYN, DNAJA2, LTBR, ABCF1, HLA-DRA, CXCL10, IRF3, HERC5, SOD2, VAMP3, PDHB, TNFRSF17, IFNG, JAK3, CBFB, BCL3, GPX7, OSM, TIGIT, PLAT, IL36R, HAVCR2, HCK, MAP2K7, LCP1, ITGB7, MT2A, EBI3, CARD16, ANPEP, DHX58, LILRA3, CGAS, CSF2, IFNAR1, ZAP70, GK, CX3CR1, FOXO1, SLC11A1, IL9R, SOCS1, NCF4, FPR1, CXCL3, CCL11, IL31RA, CXCR5, BLK, EGLN1, ALOX5AP, IL1A, BATF, CD28, HLA-DMA, KLRK1, HLA-DQB1, CCL13, C3, OAS1, IL17F, CXCL11, ICAM3, CCRL2, CCR4, SELENOS, IRF7, PRKCQ, TRIM25, JAML, LAMP2, RAC2, PSAP, NOX1, PRDM1, TNFSF10, IL1RAP, MS4A1, MAVS, NLRP1, IL11, PTK2B, IL17A, CCL22, IL13RA2, MYD88, GATA3, ULK2, TRAF2, PIK3CA, MARCO, HLA-DOB, GLB1, STING1, CCL17, PTPN6, BNIP3, IL24, ATP6AP2, PSMB8, STAT2, HLX, HCST, HLA-A, MAP3K7, LAMP3, IFITM3, KIR2DL1, MAP1LC3A, CSF3R, IL4R, TAB2, AKT1, TBX21, IL18, PSMB9, PLEK, ALOX12, IL1RN, AP1S2, IFNA2, HLA-DPB1, C1QBP, CD8A, IL10RA, IL18R1, PIK3R4, RELA, TCF7, FCGRT, SDHA, CDK4, FOXP3, IRAK4, MAP3K5, FCRL4, ITK, CBLB, MS4A2, C5, SOD1, PSMB10, GADD45B, AKT3, ACE, F5, MKNK1, IL17RA, CCR7, DDAH2, KPNB1, PAK1, MAFB, DIABLO, PARP1, IL25, PRCP, OAZ1, ATP6V1B2, NCR3, IKBKG, CSF2RA, TLR9, HPGD, NT5E, CCL26, SSR1, IKBKB, RACK1, ACSL3, OS9, GNS, TRIM56, SEM1, IL2RA, IL6ST, IL17RC, MTOR, ACSL1, IL36A, REL, BPI, SLC2A3, HSP90AB1, GCA, IL7, IL6R, SMAD5, PIK3R3, CTSZ, RB1CC1, PLCG2, MVP, FBXO6, LAT2, IL4, IFI6, MAP2K2, IL17RE, ATP6V0D1, IFNL4, APP, FCGR2A, LITAF, NAMPT, EOMES, ADAR, IL2RG, HMOX1, NLRC4, IFNLR1, IL3RA, CCL24, ALOX15, TANK, TRAF3, RELB, TRAF6, HAMP, KLRB1, MAPK13, LANCL1, SMAD4, MAP3K1, MYC, LGALS3, CCL28, XCR1, BCL6, BDKRB2, TNFRSF1A, TNFSF9, MME, EIF2AK2, RGMA, LILRA6, TLR1, MAP3K8, ISG15, LTB, GBP1, XAF1, CBL, LAG3, HK3, APBB1IP, THBS1, TRIM21, CXCR6, MX1, IL2, TGFB2, HSP90AA1, PIK3R6, CASP10, PLAU, IL5, CUL1, CD3D, IL6, LCP2
